Paper: PMC5834346
Source: Rummagene, which extracts columns of genes from supplementary tables. Genes are given as human symbols even where the study used another organism, and not in the table's order.

Column: v1.xml-Table_1-Gene
Genes (5): XRCC2, XRCC3, RAD51C, RAD51, RAD51D
